Paper: PMC5902468
Gene lists read by software from the paper's tables and supplementary files (Rummagene). Names were converted to human gene symbols, whatever the organism studied; row order is not kept.

Column: RMB2-17-134.nxml--Molecular_marker
Caption: In recent years, several molecular markers have been identified for SSCs in rodents (Table **2**)  Overview of spermatogonial markers in rodents, humans, and domestic animalsHumanVASA/DDX4UCHL1DBAPLZFTHY1POUF1NANOGGFRα1GFR125RETID4ITGA6ITGB1
Genes (10): ID4, ITGA6, ITGB1, NANOG, RAPGEF5, RET, RPS19, THY1, UCHL1, ZBTB16
